Paper: PMC5010824
Source: Rummagene, which extracts columns of genes from supplementary tables. Genes are given as human symbols even where the study used another organism, and not in the table's order.

Column: 10689_2016_9914_MOESM1_ESM.docx-0-Gene
Caption: Supplementary material 1 (DOCX 98 kb)
Genes (112): MSH2 NF2 SDHA FH POLD1 TRIM37 TMEM127 SMARCA4 SMAD4 SDHD APC SUFU PTEN ERCC4 SDHC RHBDF2 BLM MEN1 MTAP TSC2 DOCK8 TSC1 TERT FANCG GBA1 BUB1B AXIN2 SDHB FLCN ABCB11 SMARCE1 POLE PMS2 WAS RAD51D GJB2 BRIP1 PTCH1 RAD51C DDB2 STAT3 MET DICER1 KIT EXT2 SMARCB1 SOS1 XPC ALK PRKAR1A DIS3L2 PRSS1 FAH CEBPA DKC1 CHEK2 FANCC RET RB1 NBN TP53 EXT1 MLH1 SBDS COL7A1 EGFR BAP1 VHL PHOX2B NF1 FANCA BRCA2 CBL CDKN2A PTPN11 UROD CDH1 SERPINA1 MSH6 CDC73 ERCC3 SH2D1A ITK BMPR1A ELANE SDHAF2 POLH WRN STK11 SLC25A13 HFE RUNX1 ATM GPC3 WT1 HRAS ERCC5 PALB2 PDGFRA ERCC2 HMBS SRY BRCA1 XPA MAX TGFBR1 MUTYH RECQL4 CDKN1B CYLD CDK4 GATA2

Column: 10689_2016_9914_MOESM1_ESM.docx-1-Gene
Caption: Supplementary material 1 (DOCX 98 kb)
Genes (49): ITK NBN PTPN11 HMBS BRCA1 ERCC2 DDB2 WRN RECQL4 FH EXT2 NF1 FANCC POLH DICER1 BRIP1 TGFBR1 SDHB TP53 VHL COL7A1 CYLD ABCB11 RET BUB1B ATM ERCC5 FAH XPA BRCA2 CHEK2 FANCG FANCA MEN1 SLC25A13 ERCC3 SDHA TRIM37 CDC73 RAD51D SDHD SERPINA1 RAD51C CDK4 PALB2 BLM ERCC4 FLCN GBA1
